Paper: PMC7523314
Source: Rummagene, which extracts columns of genes from supplementary tables. Genes are given as human symbols even where the study used another organism, and not in the table's order.

Column: 12885_2020_Article_7377.nxml--Gene_name
Caption: The cells were infected with the bacteria followed by virus incubation for 1**2**  List of primers for apoptotic genesPARP1APAF1FASRBIDBIKBIMBAXNOXAFASFADDBAKCASPAS916s RNA (H.pylori)
Genes (10): APAF1, BAK1, BAX, BCL2L11, BID, BIK, FADD, FAS, PARP1, PMAIP1
